Paper: PMC10310027
Source: Rummagene, which extracts columns of genes from supplementary tables. Genes are given as human symbols even where the study used another organism, and not in the table's order.

Column: pone.0287843.s001.pdf-0-Unnamed_8; pone.0287843.s001.pdf-1-Unnamed_8
Caption: Dataset for experiment one.(PDF)  Click here for additional data file
Genes (8): C5, C7, C9, C12orf57, C2, C3, C6, C4A
